Paper: PMC13509826
Gene lists read by software from the paper's tables and supplementary files (Rummagene). Names were converted to human gene symbols, whatever the organism studied; row order is not kept.

Column: v1.xml-Table_3-n_42_Samples_21_Paired_Tumor_Normal_Tissues
Genes (5): IL17F, IL17C, IL17D, IL17B, IL17A

Column: v1.xml-Table_4-HERV_Δ_T_N
Genes (6): HHLA2, ERV3-1, ERVW-1, IL17C, ERVV-1, HHLA1
